Paper: PMC11056887
Source: Rummagene, which extracts columns of genes from supplementary tables. Genes are given as human symbols even where the study used another organism, and not in the table's order.

Column: skae099_suppl_supplementary_appendix.docx-0-Gene
Genes (15): TRPV6 TRPV5 HPRT1 CYP24A1 GAPDH SLC20A2 TNFSF11 SLC34A3 CYP27B1 OTC VDR S100G SLC8A1 TNFRSF11B CYP2R1
